Paper: PMC13594191
Source: Rummagene, which extracts columns of genes from supplementary tables. Genes are given as human symbols even where the study used another organism, and not in the table's order.

Column: 41467_2026_77417_MOESM3_ESM.xls-chrom9_medianSNP_fdata_xls-Supplementary_Table_1_Genes_located_on_chromosome_9_and_their_association_with_their_gene_expression
Genes (690): EPB41L4B, FAM219A, NPDC1, PTCH1, RNF183, JAK2, PRDM12, NMRK1, FKBP15, ZNF618, SYK, TSTD2, ZMYND19, RNF20, DOLPP1, NDOR1, ZDHHC12, IZUMO3, CA9, CHMP5, CARNMT1, VLDLR, NXNL2, RFK, LRRC8A, PLPP7, FAM120AOS, SPTLC1, OMD, RC3H2, ZNF782, UBAP1, FGD3, HRCT1, ATOSB, PTAR1, GGTA1, SPMIP6, PRKACG, SLC28A3, IFNA7, KYAT1, NR6A1, TTLL11, FUBP3, STKLD1, RASEF, SPTAN1, TMEM203, LHX2, RECK, SOHLH1, MLLT3, SLC27A4, ZBTB6, SPACA9, ANXA1, MRPL41, TRIM32, RPL7A, GOLM1, STOML2, CARD19, GRIN1, NPR2, TMOD1, PTBP3, ENTPD8, TRPM6, ELP1, CCDC183, GALT, LCN10, PLPPR1, ZBTB5, NINJ1, CCIN, EXOSC2, MED27, CCDC171, ABITRAM, TYRP1, ELAVL2, EQTN, IFNA10, FCN2, AKNA, TRAF2, WDR38, RXRA, RRAGA, TMC1, PPP3R2, TOPORS, ADAMTSL1, BARX1, ABCA1, NOL6, PSMD5, IPPK, OSTF1, APBA1, MVB12B, KANK1, HINT2, ZNF462, NCS1, TRUB2, SLC71A2, TUT7, FOXD4L3, TOR4A, IFNA1, SURF1, GLT6D1, DNLZ, SNAPC4, PLPP6, GALNT12, PIP5KL1, CAAP1, DMRTA1, NOTCH1, LMX1B, OBP2B, KLHL9, AGTPBP1, NOL8, NOXA1, CTSV, COL27A1, PSIP1, OR1J1, TMEM268, ENG, SLC31A2, TLN1, ARHGEF39, CNTNAP3, RGS3, HDHD3, STXBP1, SPATA6L, FREM1, SLC25A51, FBP1, RPS6, POLR1E, UBE2R2, FRMD3, FSD1L, KLF9, PTPRD, SWI5, NAIF1, OR1L1, CFAP157, AK8, GARNL3, ZNF510, ZNF169, MSANTD3, PKN3, HSPA5, LCN9, SEMA4D, SPATA31D4, LCN2, SPATA31F3, EGFL7, USP20, SPATA31A1, FRMPD1, FAM120A, TMEM245, ZER1, ABL1, ALAD, GSN, GLIS3, DMAC1, FOCAD, AQP7, SPIN1, TNC, GABBR2, INIP, MOB3B, AGPAT2, PGM5, AOPEP, COL5A1, GNE, NDUFB6, SMARCA2, TMEM8B, C9orf43, DDX31, PDCD1LG2, FOXE1, KIF24, DCAF12, NTMT1, TRPM3, RGP1, UBAC1, ISCA1, AUH, LHX6, SURF6, MAMDC2, MAMDC4, TXNDC8, UBQLN1, IDNK, UAP1L1, UCK1, FAM221B, SPATA31A6, SLC24A2, SLC25A25, NANS, CAMSAP1, MTAP, EXOSC3, DPM2, SURF4, ODF2, ERP44, PRUNE2, FBXW5, SH3GL2, C9orf153, OR1N2, GTF3C4, CD72, NIBAN2, FOXD4, GPR21, PHPT1, GBGT1, TMEM210, ZNF79, NUTM2G, SHOC1, SPATA31E1, CLIC3, CCL27, TMEM38B, SLC46A2, ARID3C, GAS1, FANCC, FBP2, DYNC2I2, IFNA8, LCN1, NEK6, INPP5E, NACC2, TJP2, SHC3, PAPPA, POLE3, PRXL2C, CACNA1B, KIAA1958, MYMK, SARDH, PGAP4, CFAP77, TPD52L3, FBXW2, HABP4, ZBTB34, GPSM1, NELFB, TPRN, ARPC5L, HMCN2, FBXO10, CREB3, ABO, ZFP37, PTGR1, VAV2, RMI1, SLC35D2, ZBTB43, C9orf85, PCSK5, NTRK2, SVEP1, IFT74, TTC16, POMT1, SMC2, TMEM215, ASB6, OR13C9, PTPA, TLR4, PDCL, IGFBPL1, ALDH1B1, RIC1, ZNG1A, LCN12, IFNW1, LCN8, APTX, TEK, SETX, RALGPS1, ECPAS, NAA35, DPH7, IL11RA, OR5C1, OR1J2, FUT7, TRMT10B, CDC26, SAXO1, SUSD1, ABHD17B, RORB, ALDOB, CNTRL, ACO1, MLANA, TRAF1, CNTNAP3B, ZCCHC7, GAPVD1, HAUS6, NCBP1, PSAT1, DMRT3, PHYHD1, UGCG, KCNV2, GDA, PTPDC1, LURAP1L, PTGS1, QSOX2, EEIG1, C9orf72, REXO4, PTRH1, CDK20, CDC14B, BRD10, PTGDS, FCN1, ENTREP1, AK1, ZBTB26, C9orf40, MRPL50, CEL, SPATA31G1, MORN5, CTSL, SPOUT1, RLN2, RAD23B, BRD3, CNTLN, RCL1, TOR2A, NFIB, IFNA2, RANBP6, C9orf152, URM1, FOXD4L4, OR1L6, PSMB7, OR1Q1, LCNL1, OR13J1, SPAG8, SECISBP2, FPGS, IFNA21, RALGDS, BRINP1, C9orf78, BBLN, IFNA16, CDK5RAP2, NUTM2F, TRIM14, COL15A1, HSD17B3, NUDT2, RAPGEF1, QRFP, OR13C4, ZNF484, CDKN2A, ANKRD18A, WHRN, LINGO2, CERCAM, BARHL1, SURF2, B4GALT1, CCDC107, CLTA, ZNF189, SLC2A8, GCNT1, DIRAS2, DOLK, SEC16A, RFX3, PBX3, IFNA6, OR13D1, CIMIP2B, OLFML2A, PTGES, UNC13B, RLN1, ASTN2, OLFM1, PRSS3, NFIL3, TEX10, UBAP2, PTPN3, TBC1D2, FIBCD1, RPL35, RPL12, NIPSNAP3B, TXN, DAB2IP, TDRD7, TLE4, SIGMAR1, SPINK4, KCNT1, LHX3, CDK9, CEP78, KLF4, CYLC2, DBH, OR13F1, PIGO, LAMC3, EHMT1, ECM2, ST6GALNAC6, SLC31A1, PHF24, GBA2, SH2D3C, NFX1, GRIN3A, SAPCD2, CRAT, NIPSNAP3A, ZFAND5, SLC2A6, LOC730098, C9orf57, CARD9, GADD45G, SLC44A1, ANKS6, BAAT, MPDZ, FXN, IARS1, ABCA2, MYORG, RIGI, GOLGA1, ERMP1, HACD4, NTNG2, TNFSF15, CYSRT1, DENND1A, WDR31, IFNB1, CENPP, OR13C3, GNAQ, RPP25L, DAPK1, DNAJB5, SMU1, MRPS2, GKAP1, DENND4C, BNC2, VPS13A, EXD3, PUM3, SET, ANP32B, PABIR1, BICD2, ALG2, GPR107, ZNF483, TLE1, AK3, ADAMTSL2, GLIPR2, MUSK, ARRDC1, DNAJC25, BAG1, TMEM252, ROR2, TUSC1, ENTR1, CDKN2B, TRMO, SPATA31D3, SSNA1, C5, FKTN, RUSC2, PTGES2, HSDL2, INVS, EDF1, ASS1, TBC1D13, NDUFA8, ZNG1C, TESK1, XPA, ST6GALNAC4, MED22, QNG1, TAL2, DPP7, SLC1A1, IER5L, ANAPC2, SHB, CIMIP2A, OR1N1, CKS2, PNPLA7, CACFD1, PMPCA, ACTL7A, TTC39B, PAEP, GOLGA2, CCL21, PPP6C, HNRNPK, KDM4C, CORO2A, OR1K1, NSMF, ADAMTS13, C9orf50, CCL19, IL33, COQ4, ACER2, C8G, GFI1B, ATP6V1G1, LRRC26, DNAI1, MEGF9, NUP214, OR1L3, OR13C8, RABL6, TOMM5, PHF2, STRBP, LRRC19, NR5A1, SUSD3, CFAP95, ANGPTL2, BSPRY, DMRT2, CTNNAL1, PALM2AKAP2, DNAJA1, CAVIN4, CNTFR, SH3GLB2, OR1L8, PLGRKT, UHRF2, MAPKAP1, SIT1, GNA14, SNAPC3, LRSAM1, ZNF367, LCN15, NR4A3, ENDOG, MRRF, TOR1B, SNX30, GLDC, INSL6, DCTN3, NUP188, LPAR1, KIF12, STOM, INSL4, MELK, FOXB2, PPP1R26, MIGA2, CEMIP2, ADGRD2, VCP, TUBB4B, TTF1, DNM1, PAX5, RBM18, OR1L4, GTF3C5, CIZ1, PLIN2, AIF1L, IFNK, OGN, ALDH1A1, FNBP1, STX17, OBP2A, WNK2, DCAF10, FAM78A, HEMGN, ASPN, RABEPK, GRHPR, PRRX2, SEC61B, PIP5K1B, SCAI, MSMP, IFNE, RAB14, DIPK1B, PRPF4, ENTPD2, ZNG1E, RABGAP1, AMBP, MAN1B1, TOR1A, RNF38, TGFBR1, PHF19, AQP3, DMRT1, TPM2, ACTL7B, PLAA, CER1, CDC37L1, GLE1, KIF27, IFNA5, DOCK8, TAF1L, TNFSF8, ENHO, SMC5, CRB2, PIERCE1, OR2K2, TSC1, CD274
